Paper: PMC8595820
Gene lists read by software from the paper's tables and supplementary files (Rummagene). Names were converted to human gene symbols, whatever the organism studied; row order is not kept.

Column: NIHMS1734128-supplement-Supplementary_Tables.pdf-27-Symbol
Caption: incidence was high in both HP (91%) and HPN (87%) mice at day 220 (**Supplementary Table 1a**)
Genes (31): ADH7 ARHGEF5 ARRDC3 CASP1 ELOVL7 FLRT3 GALNT6 GLRX HS6ST1 ITGA2 MAOA MXRA8 NOTCH1 NYNRIN P2RY1 PCDH1 PDE3B PGAP1 PLCXD2 PLD2 RND3 S100A4 SHTN1 SIRT1 SLC22A23 SLC6A9 TFPI THBD TLCD3A TMOD2 YOD1

Column: NIHMS1734128-supplement-Supplementary_Tables.pdf-33-Symbol
Caption: incidence was high in both HP (91%) and HPN (87%) mice at day 220 (**Supplementary Table 1a**)
Genes (19): COL12A1 COL17A1 COL18A1 COL1A1 COL5A2 COL5A3 KRT1 KRT10 KRT14 KRT16 KRT17 KRT5 KRT6A KRT6B PERP PKP1 POSTN SLC7A5 SPP1

Column: NIHMS1734128-supplement-Supplementary_Tables.pdf-38-Molecules
Caption: incidence was high in both HP (91%) and HPN (87%) mice at day 220 (**Supplementary Table 1a**)
Genes (5): COL18A1 COL5A2 KRT16 KRT17 POSTN

Column: NIHMS1734128-supplement-Supplementary_Tables.pdf-39-Symbol
Caption: incidence was high in both HP (91%) and HPN (87%) mice at day 220 (**Supplementary Table 1a**)
Genes (55): ABCC9 AKNA ANKRD44 ARHGAP30 ARHGAP45 ARHGDIB ATP2A3 ATP8A1 B4GALNT1 BACH2 BANK1 BIRC3 BTLA C3 CD19 CD22 CD37 CD4 CD53 CD55 CD74 CD79A CD79B CHST3 CIITA CLU CORO1A CR2 CXCL13 CYTIP DOCK10 DOCK11 DOCK2 EBF1 ENPP2 FAM107B FERMT3 FMNL1 FOXP1 GIMAP6 HELZ2 IKZF1 IKZF3 IL16 INPP5D IRF8 ITGAL KIF21B KLF2 LIMD2 LPL LSP1 LY6E LYN TENT5C

Column: NIHMS1734128-supplement-Supplementary_Tables.pdf-40-Symbol
Caption: incidence was high in both HP (91%) and HPN (87%) mice at day 220 (**Supplementary Table 1a**)
Genes (29): MAP4K2 MYO1G NCKAP1L NUP210 PAG1 PECAM1 PIK3AP1 PIK3CD PLCG2 PLEKHA2 POU2AF1 PREX1 PRKCB PTK2B PTPN6 PTPRC RAC2 RASSF2 RGS5 RIPOR2 SAMHD1 SATB1 SELL SEMA4D SIPA1 SORL1 SP100 SPIB STK17B
